Paper: PMC8862024 (part 3 of 4)
Gene lists read by software from the paper's tables and supplementary files (Rummagene). Names were converted to human gene symbols, whatever the organism studied; row order is not kept.

Column: annrheumdis-2021-220066supp013.xlsx-Mono_2-Gene_name
Genes (496): UBE2L6, ACTR3, SH3BGRL3, VTI1B, CEBPB, EVI2B, NAAA, ZBTB7A, PAG1, RBX1, TBCA, LYN, DPEP2, COX6B1, NPC2, TUBA1B, PRAM1, PECAM1, SSR3, ERP44, DBNL, OSTF1, C9orf72, BUD31, C3AR1, CDKN1C, TNFSF10, BLOC1S1, PRELID1, LST1, FCER1G, CNPY3, PSMD4, C19orf38, SNRPG, CLIC1, MYO1F, PFN1, VMP1, SLC31A2, PPP1CA, UQCR10, GRK2, ZFAND5, ADA, MYL6, PSMB3, RAB5C, UBE2R2, LAP3, C1orf162, MARCKS, SELPLG, ACTB, EMP3, MAPKAPK3, CKB, UTRN, S100A6, DOK2, LILRA1, DENND10, ELOB, PTGES3, VPS35, LILRA5, PGK1, KLF4, SNX10, GPBAR1, NCKAP1L, YWHAE, CTSS, CASP1, ATP5MJ, ARPC1A, LY96, NDUFC1, BACH1, ALOX5, MIDN, GSTP1, COX17, ARPC1B, ZNHIT1, STX10, CD300A, HMGN2, MRPS18C, PSAP, GRN, PDCD5, CAPNS1, CALHM6, PCGF5, ARPC4, OAZ2, NDUFV3, CD52, IMPDH1, TLE4, H2AZ1, TMBIM4, CPVL, VMO1, PSMB6, BAX, ANXA4, TYMP, MTSS1, S1PR4, SERF2, MTPN, SOD1, WSB1, C11orf21, ATP6V0B, PLAUR, LGALS9, LY6E, LGALS1, IFIT3, WARS1, GCH1, SULT1A1, UQCRB, TMEM176B, SMS, FKBP1A, CDC42EP3, CAPZA2, SKAP2, PFDN2, PHPT1, M6PR, ISG15, EIF6, TYROBP, CTSL, CARD16, TMSB4X, YBX1, LAMTOR5, TMEM167A, RRAS, PIK3AP1, TBXAS1, RAB8A, SEC11A, ICAM2, NDUFS6, GSTK1, IER5, FAM32A, LSM6, CLEC7A, COX5B, S100A10, TPPP3, DONSON, GDI2, SNX18, CHMP5, TMEM134, SLC2A6, NAA38, PSMD8, CAT, REEP5, IFI6, LGALS3, PLSCR1, SLIRP, TSPAN14, BANF1, GBP1, LILRB3, CAP1, VAMP5, LILRA2, OAS3, CSTA, UNC93B1, BTK, FGR, ATP5F1B, ENY2, TIMP1, FGD2, BATF3, TCIRG1, CHP1, AP2S1, ZNF703, TBCB, TMPO, STX11, HLA-DRB5, GNB2, COX6C, FTH1, DUSP6, CXCL16, HCK, SH3BGRL, PMVK, POLE4, ARPC3, MS4A7, ABRACL, CDC42, GPR65, CTSC, CDA, IGSF6, IRAK3, RPS27L, IFI27, FGL2, PRDX1, NADK, TCF7L2, IFNGR2, RGS19, BST2, ITGAL, BRI3, SPN, TUBA1A, CFL1, TNFRSF1B, GNAI2, APOBEC3A, SDHB, FCGR2A, FIBP, WASF2, GBP2, AP2A1, EIF4EBP1, PPM1N, CFD, IFI35, CYBB, TIMM8B, PARVG, SPI1, RHOG, IFITM2, GNG5, RHOC, TMSB10, COX6A1, TNFSF13B, COX7B, CSK, CD68, TMEM258, ATG3, WAS, ERICH1, CX3CR1, MPEG1, VPS29, NDUFB3, GNG2, HLA-DQA2, IFI30, SCPEP1, RAB31, CYTH4, PSMA4, TXNDC17, RABGAP1L, RNF181, TUBB, ALDOA, HLA-DPB1, SH3BP2, CCDC12, ANXA5, LMO4, TESC, LRRC25, STXBP2, SAMSN1, NDUFA6, COXFA4, NDUFB4, PRR13, PPP1CB, NINJ1, C5AR1, HCLS1, FCGR3A, SNX2, PSMB9, PSMC1, ADGRE2, COX5A, SNRPB2, CAPZA1, IFITM3, PPDPF, SCIMP, EIF4E2, NACA, PFKL, PYCARD, SERPINA1, CSF1R, SMCO4, FTL, CYBA, ARPC2, HSBP1, THEMIS2, RAB10, PSME2, LAMTOR2, ATP5PO, SIGLEC10, HM13, OAZ1, ATP6V0D1, S100A4, ATOX1, CUX1, NCF2, SLC11A1, ARRB1, AIF1, NOTCH2, ZNF706, CIAO2B, MBD2, TKT, MPC1, PLAC8, NDUFB5, OAS1, RNASET2, COA3, SLC25A5, ANXA2, ATP5MK, ITGB2, RNH1, CORO1B, S100A11, NAP1L1, CFP, LAMTOR4, BCL2A1, CBX3, ATP1B3, ADA2, TPI1, PSMA7, SUPT4H1, POU2F2, PPT1, LILRB2, LTA4H, SLC7A7, GNS, VASP, COX7A2, ZFAND6, CSTB, BLVRA, CST3, ENO1, UQCRQ, CTSB, FCN1, CNIH4, MICOS10, CYRIA, NDUFB2, PAK1, NFKBIZ, LIMD2, RILPL2, DYNC1I2, ZNF106, LAPTM4A, PLXNB2, IRF7, SLC66A3, LYPD2, NMI, RPS19, ZEB2, UQCRC1, CAMK1, TAOK3, HIGD2A, APOBEC3C, TSPO, ARL6IP4, UNC119, ATP5MF, NDUFA1, INSIG1, PDLIM5, CCT5, HLA-DPA1, IL10RB, CD300E, UQCR11, JPT1, CDKN1A, MS4A4A, HMOX1, PTPN6, SLC16A3, CALM2, ABI3, PGAM1, GRK3, ITGAX, GLRX, SYNGR2, MT2A, COTL1, MAFB, EPSTI1, PTP4A2, UBE2J1, RALB, GMFG, POMP, RNF13, HES4, CAPZB, HLA-DRB1, LILRB1, SNAP29, RXRA, RNF130, NAGK, DRAM2, NDUFS7, PABPC4, PILRA, TPM3, ARRB2, CPPED1, MYO1G, HLA-DRA, BRK1, LSP1, ADGRE5, TMEM179B, STMP1, BID, ATP5F1E, LYST, RHOB, COX8A, MOB1A, CMTM6, SFT2D1, SLC25A6, PKN1, NOP10, PGLS, NUDT16, CLEC12A, VSIR, FCGRT, CD86, CORO1A, MAP3K1, PSMB8, CD300LF, MGST3, DRAP1, ARPC5, ANAPC11, WDR83OS, ADISSP, LARP7, CTSZ, RARA, MYD88, RHOA, FAM110A, ASAH1, LRRFIP1, GLIPR1, RNF144B, SAT1, MIS18BP1, VMA21

Column: annrheumdis-2021-220066supp010.xlsx-RA_DEGs-Gene_name
Genes (1024): TFPI, ATP13A5, MME, ODC1, P2RY12, NECAB2, PDE4D, SERPINE1, ZNF385D, DDAH1, MYL9, SLC45A4, PTPRF, ARHGAP21, GABRE, NXPH4, COL18A1, PTX3, FBXL13, NINJ2, SMIM3, PHYHD1, TCN1, CEP19, LGALS12, NCKAP1, MMP28, H3C10, VIL1, PDGFRA, TIGD3, LSP1, GNG11, MT-ATP8, EGLN3, TNFRSF13B, AKAP19, CACNG6, GLOD5, MT-ND4L, MT-ATP6, PROSER2, H1-6, MGAM2, LRG1, OSBP2, ADORA2A, LAPTM4B, ACOT7, MISP3, PDGFC, SYNM, PBX1, NKAIN2, ANKRD2, GABRD, AQP9, PLSCR4, EMCN, C4BPA, TMOD1, H1-2, ZMYND12, GNAZ, KLHDC8B, CDC14C, OTOGL, F2RL3, STRADB, ZNF208, PGLYRP1, ALPK2, MORC1, CDK1, PPP1R27, MGAM, C1orf198, MBOAT7, SVIP, RNF208, TAL1, ECM1, PALM2AKAP2, MTHFD2L, VSIG2, KCNJ15, RHOBTB1, GPR27, NFKBIA, COL1A1, F2RL1, ATP9A, CFH, KCNS1, HCAR3, UGT2B11, CYB5R3, ARHGEF12, DYNC1I1, OR2B6, PTGFR, B3GNT8, QPCT, MFAP3L, ANO6, LOX, ABCC4, CD109, CDKL1, LIMS1, PPP1R3G, ANKRD36B, CRACDL, EPHB1, OPHN1, LY6G6F, IQUB, GLYATL2, GP5, ADAM9, OSBPL6, STOM, ANKRD33B, CLEC4C, PIGA, SSX2IP, GAS2L1, SCGB1C1, CHRNA2, AOPEP, PLA2G12A, ENDOD1, PLIN4, MT-ND6, TMEM252, BTG2, MID1IP1, ANKRD36, FRMD3, NEURL1B, PLD4, RAB13, CSF3R, C1QB, BTG3, HPN, SNX24, GHRL, KLF1, ADRA2A, C10orf105, MT-ND5, KDF1, SFN, CD200R1L, MYZAP, STX3, TREML1, PPBP, CSNK1A1L, CCDC3, KRT23, THRB, MAP6, APP, TANC1, BEST3, SLA2, MOB1B, GRAP2, KBTBD12, CDH6, TM4SF1, XPNPEP1, NTRK1, EPB42, MPL, HCAR2, H4C12, MFSD2B, RGPD3, ARG2, LILRA2, ZBTB43, AGFG1, GP9, RASGRP4, RGS18, CXCR2, ARAP3, PRMT2IP, RADIL, REEP1, C1orf116, TRIM64B, H2AC6, PRDX6, ACCSL, UGT2B28, DNAAF3, MLH3, AOC2, CCR3, TSC22D1, H2BC17, MCOLN3, LRRC70, LEP, CEACAM3, SYT2, FPR2, MT-ND1, COL6A3, ASPM, H2BC5, TMCC2, RGS10, MSR1, MSANTD3, EFNA3, CD34, SLFN14, PTPRN2, CEBPE, AOC1, CXCL6, ITM2C, JAM3, KCNB1, UBL4A, RNF212B, SYTL4, GAS2L3, MMP9, MT-CO1, OR2L13, HEMGN, SPHK1, GNB5, HDC, GLT1D1, BICDL2, CMKLR2, MYO3B, CLU, CMPK1, PROK2, PDLIM1, INAFM2, CEBPA, HBB, NDUFAF3, CLEC9A, TMEM178B, MFSD1, MT-CYB, DUSP1, STAC2, PDGFA, FAM217A, GPX1, ST7, CD226, PRR33, DYTN, RAB3D, PTK2, MPP1, TDRP, CFAP74, CXCL8, LRCOL1, H2BC12, CALD1, LRFN1, GMPR, TUBA4A, NUAK2, NXN, NFAM1, IFNG, RAB6B, CLC, CD69, FXYD6, CAPNS2, TPSAB1, MS4A4A, LURAP1L, FABP4, KITLG, NRCAM, ELAPOR1, PRR16, SEC14L2, MNDA, RGS2, ORM1, APOBR, C5AR1, FAXDC2, H4C9, SEC14L5, TLK1, TRIM58, ITGB8, LMNA, ATAD2, XRCC2, TRIM15, MYLK, GRIN1, XIRP2, LIPH, OPA1, CSF2RB, ARHGEF4, GUCY2D, SEMA6B, MMP25, RAB36, ABO, SH3TC2, DLEU7, PRKAR2B, DHRS13, SPSB4, HPGDS, OSMR, C12orf75, CALHM5, OST4, VSIG4, CRYM, OLIG1, P2RY1, SIAE, ANKRD9, MT1X, KLF5, PNMA1, TIMP1, MITF, NCBP2L, SLC4A1, PADI2, PTPN12, HSPB6, CETP, ABLIM3, RD3L, HTR2A, PGRMC1, ACSBG1, THBS1, CSF1, DES, ARHGAP6, HBA1, VEGFC, GOLGA8T, TRIB1, FRMD4B, REG4, NT5C3A, LMTK1, CA1, TMT1B, ZNF185, BCAM, STRIP2, BTNL3, RSPH1, PTGES3L, PHACTR3, GALNT14, TNFRSF10C, EFHC2, PANX2, IL22, PTGDR2, EDA, PRUNE2, FLOT2, TNF, CNTNAP3C, ALOX12, G0S2, EGFL7, NDUFV2, IL1RN, NRGN, LRRC4, HBD, SCARA5, IL10, CFAP92, MMP15, ADIPOR1, IGFL2, ZNF574, NCK2, RGS6, PRUNE1, SLC30A1, BBOF1, CYP4F12, SAMD14, SLC1A3, SPINK2, GP6, DHRS9, SOWAHD, SCT, DOK4, ACER2, STON2, DUSP4, ERC2, TAS2R40, CNFN, CHRNB2, CCL3, CLEC1B, LGALSL, H2BC11, TMSB15A, MGLL, KIAA0319, REM2, C12orf76, ASPRV1, HECW2, ADORA1, GYPB, PRDM5, MMP1, ZC3HAV1L, HBM, PF4V1, SLC26A5, CYSTM1, ANK1, EXTL3, MAOB, CMYA5, ST6GALNAC2, PTPRN, AEBP1, RIPOR3, MAP1B, PKHD1L1, SLC6A4, HSPA2, MFSD6L, AKAP12, TMEM158, FAM43A, MS4A2, GFAP, MAGI2, DRC7, LILRA4, PARVB, CDA, RUNDC3A, SLC35G1, GATA2, H2BC15, FGF2, TSPAN16, SPTB, KEL, LRRC26, PSD3, IL4, FABP6, ADAMTS2, RHEX, RAB3C, PROS1, S1PR4, F2R, KDM6B, PDE2A, RAB4A, SCN1B, CASS4, KRT81, TRPM6, RYR2, DOK6, MYCL, SLC24A3, DAPK2, TGFA, SFRP5, GUCY1B1, SH3BGRL2, CLDN5, PI3, DYNLT5, ELOVL7, TRHDE, CD151, LEPR, ITGB4, MAP7, ARHGAP8, CAPN8, ICAM3, KIF3C, CAMTA1, SLPI, H3C3, SLC40A1, MANSC1, FZD8, ALAS2, CACNA1E, CD27, YWHAH, H4C8, SPTA1, ZDHHC18, SPDYA, F8A3, PLS3, OXTR, TMC1, CMTM2, ADTRP, PLIN2, NR4A3, GRHL1, LONRF3, MPZL1, EPHA2, MAP2, WNT11, ACTR3B, RIMKLA, GALNT5, JCAD, SOCS3, MYBPH, ENC1, VWF, NEK10, SHANK1, SPMIP5, HBA2, MED25, ANO2, HSPA6, BEND2, TGM3, HIF1A, TNFSF4, GREM2, AIF1L, VCAM1, PARD6G, CABP5, FPR1, TEX101, GGTA1, ETFA, RBKS, ILDR2, IER3, KCNA5, H1-4, RAB11A, ALPL, COL10A1, FNBP1L, FAM9C, RDH11, PNPLA1, CTDSPL, WWC1, ST8SIA5, HJURP, SLC8A3, IFITM2, NFIB, RGS1, GPR137C, CENPE, SMIM43, AFAP1, LSMEM1, GCKR, FOS, GUCY1A1, VEPH1, SACK1F, RBM44, TNNC2, FRAT2, CHST8, DAB2, GFI1B, PXT1, KRT5, LANCL3, TNNT1, TREM1, NYNRIN, TRIM40, CTNNAL1, TEX9, PDE5A, CA4, TNS1, OR2I1, CXCL5, RHOB, EDNRB, EGR3, COL4A2, TUBB1, OPRD1, DPEP2, NENF, CRAT, PDZD2, CDR2L, PLXNB3, ZNF484, F7, FLVCR2, KY, H2BC9, GPC5, SLC35D3, F13A1, CACNG8, KIFC3, MYCT1, SLC12A1, SPIB, TENT5C, TTK, IL1R1, SIGLEC5, GPRIN3, PLIN5, GSTA1, SNN, PCBP3, TGFB2, WFDC1, FHL1, BEST2, BTNL8, MT2A, MERTK, HAL, TRPC6, EIF2AK1, CDC14B, HGD, BASP1, PTPRD, EHD2, ACKR4, BEX3, FCER1A, ECRG4, PARPBP, WASF1, DHX34, COX7A1, DPEP3, PNOC, ESAM, TMEM17, CDH20, FSTL1, ZNF296, HOMER2, XK, PTGS2, C1QC, NOTCH2NLA, MEST, MCUR1, RAMP3, GCOM1, TGFB1I1, ALOX5AP, LHFPL6, CHD1, CAVIN2, KLHL35, AREG, FHL2, RIOK3, MAPK10, FAM20A, IGFBP2, S100P, PEAK3, RAB27B, AOC3, HPGD, GPR25, TIMP3, AHSP, PGAP1, FFAR2, PTCRA, OTX1, SCGB1C2, LRP3, SMIM1, SH3RF3, NT5M, LEFTY1, CNTNAP3, CADM2, NECTIN1, DNAH2, APCDD1, TPM1, NLRP6, RAB43, H1-5, XKR3, LRP12, TCEAL9, MATR3, EGR1, CHMP4C, WASF3, PTGS1, TMEM40, MAP3K7CL, SYT5, TMEM272, TNNT3, LRRC32, CPNE4, PRSS3, BAIAP2, WLS, ASAP2, LYPD3, TSPAN9, TMEM52, BCL2L1, TPM4, DIPK1B, CLDN9, CPA3, MT-ND4, SELENBP1, PHOSPHO1, DNM1, CNN1, PCSK6, CR1L, SNCA, MMRN1, MTURN, CA8, KCND3, PARD3, H3C12, STMP1, EVPL, BUB1B, GET1, ITGB1, FAM13A, AQP1, SLC7A8, PLAAT1, FBLN2, MT1E, ITGB5, TMEM140, IRX3, DGAT2, CADM4, TNFAIP6, ASF1B, ZNF775, BMP6, RLF, GIPC3, SPOCD1, HBQ1, SLC19A1, CYP11A1, TLCD4, RAMP1, ASXL3, MPIG6B, HSPA1A, CACHD1, COL25A1, ITGB3, PHF24, SHROOM4, AQP10, GP1BA, HCST, TREML2, TP53TG3D, BPIFB3, MEIS1, ADGRG3, VCL, PDE3A, ATL1, EXOC3L2, BEST1, SACK1A, CXCR1, DGKI, NAP1L1, RAP1GAP, PRKAR1B, MGAT3, DSG3, KCNRG, FKBP1B, TMEM45A, ZNF367, JUNB, LYPLAL1, EHD3, TRMT9B, SLC22A1, PLCH1, FOLR3, FCGR3B, CD248, MOB3A, RHAG, YBX3, CCL4L2, TUBA8, SCAMP5, PFKFB3, CYP19A1, TTC7B, CCNA1, GNAS, CKLF, LTBP1, UACA, TCAP, SH3BGRL, PPL, ASPNAT, CCDC196, DMTN, INSYN2A, MT-ND2, CCR4, MLF1, AIG1, CFAP210, IFI27, SUCNR1, EEF1AKMT4, GATA1, FAH, INKA1, CIB3, AR, CA2, CD9, HRH4, SLC16A11, PCYT1B, ZNF469, IER2, ENPP3, SLC7A3, MT-CO2, CDC42BPA, CAPN11, H2AC13, ARHGAP18, GRB14, PRSS33, DCSTAMP, AFF2, N4BP3, CIMAP1A, YOD1, MED12L, SCFD2, STEAP4, ARMC3, OSM, FRAT1, GASK1A, FUT7, MT-ND3, SELP, FAM81B, GNG4, RSU1, BAMBI, ROPN1L, VNN2, DDX47, CLIC4, LEPROT, PRTFDC1, CCNJL, CMBL, ITGA7, LRP10, LGALS9C, CAV2, PPP1R15A, MSRB1, TNFRSF17, H2AC8, CRACD, ABCC3, CMTM1, CDH2, CLEC2L, KLHDC7A, ENKUR, FCGBP, TRAPPC3L, STEAP1B, SMOX, MYEOV, ACRBP, MTMR2, SPX, H4C5, DNAJC6, ADGRE3, IFIT1B, E2F1, ITGA2B, PDZK1IP1, ACVR1, SAMSN1, CENPU, SMIM5, PLOD2, CTSA, CFAP161, SPARCL1, PVALB, AP1M2, ZNF483, KAZN, MSRB3, ENTPD2, TTLL7, H3C2, CTTN, IFIT2, SLC6A11, PF4, KRT8, PLA2G2D, DNM3, MAX, IL21, ALOX15, MAP1A, PTAFR, MGAT4B, SDC4, MMD, EGR2, TOM1L1, CYS1, H2AC11, PRKG1, CTSL, AVPR1A, IGF2BP2, PEAR1, PDK4, ERLN, CBS, TMEM240, RUFY1, SLCO2A1, AMN, KIF2A, MT-CO3, RNF11, HSPB3, NEXN, HEY1, CYB5R1, IGF2BP3, H2BC21, CUX2, ARHGAP29, H2BC13, NOG, TSPAN33, CXCL13, TSPEAR, ANKRD36C, CXCL1, SH3D19, DNASE1L3, B4GALNT3, EGF, CMTM5, TRIM10, OR2W3, CELA1, CDK2AP1, IPO11, SPARC

Column: annrheumdis-2021-220066supp010.xlsx-PSS_DEGs-Gene_name
Genes (981): TNFRSF1A, S100A9, DUSP10, CYP4F3, ZNF367, OLFM4, ARHGAP6, DNAH12, SH3TC2, FAM110C, MTURN, SSX2IP, CDK1, RINT1, KREMEN1, PDLIM1, YOD1, RPH3A, CDC42BPA, LANCL3, ASPNAT, LRG1, PLOD2, FZD8, BASP1, ARHGAP18, SLC45A4, DCTN6, H3C12, HRH4, DEFA3, TPM1, C1QB, MSR1, SHROOM4, NPTX1, CENPU, RAB6B, PTPRF, AOC1, LRRC70, DYTN, IGF2BP3, TSEN34, S100P, CRYM, CADM4, SCN3A, TJP2, IL1R1, HERC6, CLEC1B, CD38, PGAP1, CALHM5, OSBP2, EGR2, CRACDL, FCER1A, ITGB4, IFITM2, SLC6A4, LILRA4, APOL6, RGPD3, ETFA, TCN1, ILDR2, TCEAL9, EDA, ESAM, IFNG, DSG3, MOXD1, DHRS9, PPBP, TSPAN33, IL5RA, TREML2, SMIM43, FUT7, COL10A1, CSF2RB, E2F7, CAV2, GPR27, TM4SF1, VCAM1, LRFN1, KLHL14, IL6, CHIT1, RGS13, C12orf76, FRAT2, ANKRD36, ZBTB43, BARD1, GRB14, PDCD10, EDA2R, LURAP1L, SREK1, TSPEAR, KL, BEX3, S1PR4, RAB36, FHL2, MYO3B, MCOLN3, SYNM, TTLL7, VIL1, TMEM92, FANCI, CCL3, NAP1L5, KIF19, CAMP, FPR1, CLU, PDE2A, DNAH2, HTR2A, IFI27, OSMR, CIB3, SIGLEC8, CLSPN, DENND2B, CA4, TRIM40, ORM1, H3C10, MT1E, ZNF331, ARAP2, H2BC9, TRIM49D1, KLHDC7A, GRIN1, SHLD3, NT5M, VEGFC, OTOF, RAB7B, CD177, TRIM64B, SCARA5, HTR6, GEN1, PPP1R27, SLC46A2, NFAM1, H2AC11, FXYD6, MANSC1, CDC14C, H2BC5, NINJ2, FAXDC2, SELP, RGS6, AVPR1A, GFI1B, IPO11, TREML1, ITGA2B, KIF15, BRIP1, SMIM3, CALD1, MAP1B, C1QC, MTHFD2L, DEPP1, NUF2, IGFALS, CDA, FHL1, WLS, LEPR, BTNL3, TKTL2, CATSPERD, FABP6, SHD, H2BC12, NECAB2, ANO6, SLC12A1, RGPD8, CAPN11, TERB2, COLEC12, POLQ, DYSF, COL18A1, RUFY1, NKAIN2, H3C2, AIG1, PROC, DMTN, CFB, KBTBD12, FFAR2, RGS10, ZNF385D, MT-ATP8, PIGA, MAP1LC3A, MYEOV, UTP15, CACNA1E, MAP4K5, EEPD1, TMEM272, CASS4, CPA6, THUMPD2, H1-6, ALOX5AP, OPA1, BBOF1, EPHB3, PPIL4, OR2B6, MAP3K7CL, INKA1, PARP14, TAS2R40, RBKS, MT-CO3, F2RL3, RHOB, FCAR, RIPOR3, RUFY4, TTK, TSPAN16, CLEC5A, ESPL1, ODC1, GBP5, ANKRD36C, TNFAIP6, GLT1D1, NRCAM, KCND3, SCN11A, STEAP1B, CDKN3, CKLF, LGALS9C, CR1L, PTGFR, CMTM5, PLXNB3, PRDM5, GCKR, OST4, BEND2, SLC16A2, KCNH7, P2RY12, CA2, RAPGEF5, ADGRE3, MS4A2, P2RY1, ANKRD22, RHEX, PBX1, MSANTD3, CACNG6, NOSTRIN, PTGDR2, BTNL8, ZNF185, BUB1B, CXCL10, PGRMC1, CNTNAP3C, IFI44, DCN, MEST, MYO1B, MINDY3, BDNF, C17orf113, TNS1, UGT2B28, BMP6, ZNF835, CUX2, DBF4, SULT1A2, RNF11, TP53TG3, HESX1, MCM10, H4C5, ADAMTS2, SPTB, CCNA2, GATA2, TMEM158, CRISP3, MACC1, INSC, EGFL7, CXCR2, SCGB3A2, C4BPA, TMEM17, LIN7A, TMC1, TMEM178B, ABCC3, PNPLA1, ZBTB10, PCDH1, TGM3, IFITM10, PTGS2, IL12A, TSC22D1, GRAP2, SMOX, CMBL, TRIM58, ACSS3, RAD51AP1, ADGRG3, FAM81B, BEST1, PLK4, MAPK10, EPHB1, FFAR1, CD226, CYP4F12, NDUFV2, DNM3, EBF1, ASIP, TACSTD2, NLRP12, FSTL1, PLA2G12A, MAP2, SMIM5, ANKDD1B, TFPI, PKHD1L1, CHI3L1, IL15, ANKRD36B, BPI, RAB3D, PPARGC1A, PANX2, AREG, DGAT2, MMP15, FAM111B, TRPC6, THRB, CEACAM8, KRT86, EFHC2, CXCR1, SLFN14, OTOGL, MYCT1, NOG, DDX47, STRIP2, COL19A1, TNFSF4, C1QA, SIGLEC5, RNF224, NDUFAF5, C5AR1, LTBP1, CEACAM1, GUCY1B1, CEP290, H2BC11, TIPARP, LRRN3, MMP28, GMPR, CREB3L1, AKAP12, IFI44L, CGRRF1, RYR2, SAMD14, H2AC13, CTTN, PGLYRP1, PLCH1, GP1BA, PROS1, MAP1A, CD109, C12orf75, TRIM22, CDC14B, GAS2L3, CD200R1L, TAMALIN, TMEM40, AQP9, LRP12, PLIN4, QPCT, HIF1A, ANXA10, ENPP3, DENND5B, RIOK3, CXCL1, TFF3, CXCL8, H2BC21, POLR1F, STON2, REG4, DPEP3, MMP9, DNM1, F2RL1, ANLN, MLXIPL, TRAPPC3L, MT-ND1, GNG8, DENND2C, SH3D19, NT5C3A, FBLN2, MME, RHOBTB1, LMOD2, GAREM1, SPANXN4, RLF, FCGR3B, BAMBI, CEP19, ACRBP, TAL1, NR4A3, MAP3K15, BEST3, PTPN12, PDE3A, FABP4, KIAA0319, SH3RF2, REEP1, CDH6, MMRN1, PDGFA, CADM2, MAP7, ITGB5, H1-4, ROPN1L, OR6N1, CXCL6, PTK2, CMYA5, MFSD2B, SRSF10, G0S2, ENTPD2, BTG3, HECW2, IER2, FBXO39, SPINK2, CLIC4, FRMD3, PCYT1B, TMEM252, CA8, ZNF292, GP6, CDH2, DHX15, SLC7A3, GHRL, EVPL, CYSTM1, TGFB2, GCOM1, ST6GALNAC2, SDK1, STARD4, OR56B2, MNDA, MYLK, H1-5, MGAM, DIRAS1, PRSS35, TPM4, MGAM2, ASPRV1, MID1IP1, FANCL, HAL, COL13A1, C2, CLC, GALNT5, SIGLEC1, H2BC17, RSU1, SEC14L5, GUCY2D, EGR1, MMP1, HDC, OXTR, ARHGEF12, PARPBP, JUNB, FBXL13, MSRB1, MYBPC2, AFF2, ASAP2, ERMN, NFIB, INSL6, CEACAM4, CA1, SUCNR1, TEX9, NLRP6, CIDEB, CEBPE, ABTB1, TREM1, WDFY1, SALL2, STX3, DAPK2, KNTC1, MT-ND6, CXCL9, STAC2, PTPRN2, PCOLCE2, LRRC7, XIRP2, MATR3, CTSL, PMP22, PTPRH, DNAH7, PIK3R1, OSM, PRKG1, TSPAN9, CCNA1, KIF14, HEY1, MACROD2, DAB2, CSF3R, MT-ATP6, ACKR4, ACCSL, GASK1A, BTG2, MT-CYB, SAMD4A, MGLL, NHLRC4, KIF18A, ALOX15, PRSS33, MPIG6B, ANK1, SPDEF, VNN2, MFSD6L, MSRB3, CNN1, MCUR1, SLPI, COL17A1, WASF3, ID1, MMD, MS4A4A, PKDCC, IL1B, AJAP1, SACK1F, CCSER1, MCOLN2, CTNNAL1, PRSS22, FOS, C10orf105, SLC22A1, MYL9, CLEC9A, IER3, C1orf198, ZNF483, ALPK2, SUPV3L1, MYCL, IFIT2, CACNG8, MAOB, MS4A3, FRAT1, ZC3HAV1L, LGALSL, ARHGEF4, SPARC, RASGRP4, EHD3, FPR2, DLEU7, CRISPLD2, CFAP92, MT1G, PCSK6, NEXN, H4C12, DENND4A, CNTNAP3, PRR16, CEACAM6, SYTL4, FEM1C, EMID1, IL1R2, XAF1, TWF1, KY, CYP4F2, TIGD3, GATA1, RAB27B, SCT, TDRP, RGS2, TNFSF14, EDN2, FNBP1L, DNAH8, USP18, GNG11, NET1, MKI67, CFAP161, KCNJ2, MFAP3L, TUBB1, PEAR1, CENPF, ZNF326, IL22, CTDSPL, KIF20B, EPSTI1, TGFA, ARG2, SRGAP3, ARID2, LIMS1, OR2I1, MT-ND5, CXCL11, TEX101, OR6K3, CNST, MT-ND3, SPMIP5, RSRC2, IFNL1, PI3, SMOC1, CCR3, AQP10, F13A1, DEFA1, RTP5, LTF, LAPTM4B, TNFRSF12A, ITGB8, PPP1R3B, PRTFDC1, ITGB3, TNFAIP3, RBM44, MEIS1, PDE4D, GLYATL2, GAL3ST1, KCNRG, EIF2AK2, LYPD3, ARAP3, CLDN9, ATAD2, SACK1D, RGS1, UGT2B11, EGR3, ELAPOR1, ELOVL7, CXCL2, SLC26A5, FIRRM, SLC25A37, DUSP1, TTC7B, SLF1, CHST8, RORA, CD34, ACOT1, SYT2, CMTM2, IL10, TNF, CHRNA2, LRRC4, KCNH8, C1orf116, MMP25, NEK10, PROK2, EIF2AK1, TRIM13, MLH3, CXCL5, KCNJ15, HJURP, THBS1, LIPM, H2AC6, RIPK4, SPDYA, RADIL, GDF15, COL1A1, DRAXIN, PHF24, TNFRSF10C, NXPH4, IL13, BRCA2, FAM20A, APBB2, FHIP2A, GGT5, SVIP, MED12L, STIL, CCDC150, ARPP21, VIP, ABCC4, MBOAT7, ODF2L, NCAPG, CHD1, SIGLEC7, PDGFRA, ADORA1, HSPA6, CSNK1A1L, PSD3, ENAH, LRRC32, ENTHD1, HEMGN, ICAM3, MT-CO2, OPRD1, TRPV5, CD69, PTAFR, PSMA6, LY6G6F, PTGS1, SLC45A3, PROSER2, PLIN5, MATN1, IL4, DHRS13, DACH1, EGF, SLA2, KCNB1, CD248, TGFB1I1, ZMYND12, IQUB, MT-ND4, CMTM1, VEPH1, P2RY13, MEIOC, KCNA5, KLHDC7B, RABGGTB, ZDHHC18, PRKAR2B, KRT23, CAPNS2, DNAJC6, RDH12, KNL1, H2AC8, SLC19A1, SLC12A8, CCNJL, OTX1, STEAP4, BICDL2, SPX, FAM43A, AOC2, MT-CO1, CLEC4E, ENC1, PHOSPHO1, TRIB1, SFN, ATP10B, E2F1, ELANE, HPGDS, TENM1, ENKUR, MIER3, GABRE, PTPRN, MT-ND4L, H2BC14, REL, ALPL, SH3BGRL2, CCL4L2, CPA3, ADAMTS14, SPATS2L, XK, ANO2, CMPK2, FGF2, CCL3L1, ATL1, DOK6, PLEKHS1, MYZAP, AOC3, LILRA2, LMTK1, SLC8A3, TRHDE, APOBEC3H, GPC3, DEFA4, H4C8, PF4V1, BMX, ADAMTS5, PF4, CDCA7, SMC4, KIFAP3, KRT81, OOSP3, HCAR3, ENDOD1, RGS18, PADI2, AKAP19, TRPM6, GPRIN3, PLAAT1, DNASE1L3, ASPM, TOP2A, NCKAP1, DUSP4, SERPINE1, MT1M, RIMBP3, MPZL1, WASF1, EGLN3, SNCA, CRACD, OR2W3, DUSP8, ZGRF1, TMEM45A, PRTN3, SAXO5, CLEC4C, CD80, HTRA3, DDX60, ARHGAP21, GOLGA8T, B3GNT8, EPHA2, AZU1, H2BC15, PPL, LYVE1, NTRK1, MPO, LRRC71, LRRC26, PARD3, TMSB15A, E2F8, IL1RN, CCDC141, TUBA8, MT-ND2, TEX54, CEP55, CENPE, FRMD4B, SLC25A36, KAZN, OR52N4, H4C9, CAVIN2, HECTD2, ZNF484, PDE5A, CETP, GAS1, MYBPH, FAM217A, NECTIN1, PER1, KEL, GUCY1A1, GRHL1, VWF, ADAMTSL2, PTCRA, CEACAM3, ARMC3, APLP1, DCLRE1A, H2BC13, CFAP210, XRCC2, UACA, NCBP2L, HBD, ABLIM3, ZNF775, CTSG, GP9, HCAR2
